Paper: PMC7844020 (part 2 of 3)
Source: Rummagene, which extracts columns of genes from supplementary tables. Genes are given as human symbols even where the study used another organism, and not in the table's order.

Column: 41467_2021_Article_20892.nxml--Cycling_progenitors
Caption: more discrete clusters and seem to represent astrocytes and oligodendrocytes that are in the G**1**  Top 40 enriched genes per cluster ranked by fold changePeriCOL3A1LGALS1COL1A1TAGLNELNSPARCACTA2COL1A2FBLN1BGNMGPCALD1SERPINH1TPM4COL4A1S100A11TMSB4XGPC3DCNITGB1CRABP2COL4A2OGNFN1ASPNMYL9IGFBP7SELENOMTMSB10PCOLCELUMCOL6A3PALLDLAPTM4ASSR2ACTN1WFDC1AKAP12TPM2CDH11
Genes (40): ANP32E ARL6IP1 ASPM AURKA BIRC5 CCNA2 CCNB1 CCNB2 CDC20 CDK1 CDKN3 CENPE CENPF CKAP2 CKS1B CKS2 DLGAP5 GTSE1 HMGB2 HMGB3 KIF14 KIF20B KIF4A KNL1 KPNA2 MAD2L1 MKI67 NDC80 NEK2 NUF2 NUSAP1 PIMREG PRC1 PTTG1 SGO2 SMC4 TOP2A TPX2 TUBB4B UBE2C

Column: 41467_2021_Article_20892.nxml--OPCs
Genes (40): ANP32E ATAD2 BIRC5 CDK1 CENPF CENPU CLSPN DHFR DUT ESCO2 H1-3 H1-4 H2AZ1 H4C3 HMGB2 HMGN2 KIF15 KNL1 MAD2L1 MCM4 MIS18BP1 MKI67 NDC80 NUF2 NUSAP1 PCLAF PCNA PRC1 PTTG1 RRM2 SMC2 SMC4 TMSB15A TOP2A TPX2 TUBA1B TUBB TYMS UBE2C ZWINT

Column: 41467_2021_Article_20892.nxml--Oligodendrocytes
Genes (40): AP2S1 ARL6IP1 BZW2 CACYBP CENPF CKS1B CLSPN DUT EXOSC8 GINS2 GNG4 H2AZ1 HMGB1 HMGB3 HMGN2 HNRNPD MAD2L1 MCM4 MCM7 NASP NOP56 NUCKS1 ORC6 PA2G4 PCLAF PCNA RANBP1 RPA2 RRM1 SMC2 SMC3 SMC4 SNRPB SRSF2 SUPT16H TMSB15A TOP2A TUBA1B TUBB TYMS

Column: 41467_2021_Article_20892.nxml--Unnamed_3
Genes (38): CD24 CEP170 CRABP1 CRMP1 DCX DLL3 ELAVL4 ETV1 FAM110B FNBP1L HDAC2 HES6 KDM5B KIFAP3 MAP1B MAP2 MLLT11 NFIB NNAT NREP NRXN1 NSG2 PEG10 PIK3R1 PKIA RTN1 SLC38A1 SOX11 SOX4 STMN1 STMN2 STMN4 TAGLN3 TCF12 TCF4 TERF2IP TTC3 ZNF292

Column: 41467_2021_Article_20892.nxml--Unnamed_4
Genes (17): CALM1 CCND2 DBI FABP7 HIP1 ID2 KCND2 NKAIN4 NRXN1 NSG2 OLIG1 PTPRZ1 RAB31 RACK1 REV3L SCG3 STMN4

Column: 41467_2021_Article_20892.nxml--Unnamed_5
Genes (39): ATP1B2 B2M BAALC C1orf21 CARS1 CCND1 CD59 CD9 CNTN1 DBI FABP7 FOS GPR37L1 HIP1 HLA-A HLA-B HLA-C HS3ST1 IFI16 IFI6 IGFBP5 ISG15 MALSU1 MTSS1 NDFIP1 NSG2 NUP42 PHLDA1 PLLP PMP2 RAB31 RBP1 RGS16 SAT1 SERPINE2 TRIB2 TRIM9 WSCD1 WWTR1

Column: 41467_2021_Article_20892.nxml--Unnamed_6
Genes (31): ARL4A CA10 CCND1 COL11A1 EGR1 EPN2 ETV1 FGF12 GRIA2 H2AC25 HES1 HES5 HEY1 KHDRBS3 LIMA1 MAP2 NKX2-2 PHLDA1 PLPPR1 RPL18A RPL36A RPL39 RPS29 RPSA2 SOX6 STMN2 TAOK3 TMEFF2 TRAF4 TRIO ZFP36L2

Column: 41467_2021_Article_20892.nxml--Unnamed_7
Genes (38): ARHGAP5 ATCAY BCAS1 CADM2 CHN2 CNP CPAP CRB1 EPB41L2 ERBB3 FAM13C FERMT1 FYN GNB4 GPR17 HIPK2 IFI6 KIF21A MBP MOB3B MOG MPZL1 MYO5A NFASC PKP4 PLP1 PRDX1 RAB33A RND2 RNF13 SIRT2 SLC25A5 SLC44A1 SMOC1 TNR TNS3 UGT8 WASF1

Column: 41467_2021_Article_20892.nxml--Unnamed_8
Genes (38): APOD ARHGAP5 ATCAY BCAS1 CADM2 CNP CPAP DYNLL1 E2F3 ENPP6 EPB41L2 FAM13C FERMT1 FRMD4B FYN GALNT13 GPC3 GPR17 GRIA2 HIPK2 KIF21A NFASC PACC1 PLP1 PRDX1 RAB33A SEMA6D SGCD SGK1 SIRT2 SLC25A5 SLC44A1 SMOC1 SOX10 TCF7L2 TNR UGT8 WASF1

Column: 41467_2021_Article_20892.nxml--Unnamed_9
Genes (36): APLP1 ARHGAP5 BCAS1 CDK18 CHN2 CLDN11 CNP CPAP DLG1 ENPP6 FAM13C FBXO32 FRMD4A FYN GOLIM4 HMGCS1 KCTD12 KIF21A MAG MBP MOG NFASC PLP1 PRDX1 PTGDS RAB33A RGS16 RND2 SEMA4D SGCD SIRT2 SLC44A1 TM7SF3 TNR TRIM2 UGT8

Column: 41467_2021_Article_20892.nxml--Unnamed_10
Genes (41): AGT AHCYL1 ANOS1 AQP4 ATP1B2 B2M CA2 CCDC80 CD99 CLU CNN3 CRYAB CST3 DCLK1 DTNA EDNRB EZR F3 FABP5 GFAP HOPX HSPB8 ID1 ID2 ID3 ID4 IGFBP7 MGST1 NMB PEA15 PON2 PSRC1 PTGDR RGMA S100A10 SPARC SPARCL1 SPON1 TGFB2 TNC VIM

Column: 41467_2021_Article_20892.nxml--Unnamed_11
Genes (40): ACTA2 ACTN1 AKAP12 ASPN BGN CALD1 CDH11 COL1A1 COL1A2 COL3A1 COL4A1 COL4A2 COL6A3 CRABP2 DCN ELN FBLN1 FN1 GPC3 IGFBP7 ITGB1 LAPTM4A LGALS1 LUM MGP MYL9 OGN PALLD PCOLCE S100A11 SELENOM SERPINH1 SPARC SSR2 TAGLN TMSB10 TMSB4X TPM2 TPM4 WFDC1

Column: 41467_2021_20892_MOESM6_ESM.xlsx-All_differentially_expressed-Unnamed_0
Caption: The entire list of genes can be found in Supplementary Data **1**  Supplementary Data 1
Genes (1697): ABCF1 ACADVL ACAT2 ACBD3 ACBD6 ACLY ACO2 ACSL4 ACTA2 ACTB ACTG1 ACTG2 ACTN1 ACTR1A ACTR3 ADAM9 ADAR ADD3 ADGRG1 ADK ADSS2 AFMID AGGF1 AGT AHCYL1 AK2 AKAP9 AKR1B1 ALCAM ALDH2 ALDH9A1 ALDOA ANAPC11 ANGPTL2 ANK3 ANKS1B ANOS1 ANP32A ANP32B ANP32E ANTXR1 ANXA1 ANXA2 ANXA5 ANXA6 ANXA7 AOPEP AP1S2 AP2M1 AP2S1 APBB1 APC APCDD1 APEX1 APLP1 APLP2 APOD APOO APP AQP4 ARF4 ARFGAP3 ARHGAP11A ARHGAP21 ARHGAP35 ARHGAP5 ARHGEF7 ARID4B ARID5B ARL1 ARL3 ARL4A ARL6IP1 ARL6IP5 ARL8A ARLN ARMC1 ARMCX3 ARPC5 ASAH1 ASCL1 ASPM ASRGL1 ATAD2 ATAD5 ATCAY ATF3 ATF6 ATG12 ATP1A2 ATP1B1 ATP1B2 ATP1B3 ATP2B1 ATP2B4 ATP5F1A ATP5F1B ATP5F1D ATP5IF1 ATP5MC2 ATP5MC3 ATP5MJ ATP5PB ATP5PD ATP5PF ATP6V0B ATP6V0E1 ATP6V0E2 ATRAID ATXN7L3B AURKA AURKB AZIN1 B2M B3GAT1 B4GAT1 BAALC BACE1 BAZ1B BAZ2B BBX BCAN BCAS1 BCHE BDH2 BEX1 BEX2 BEX4 BGN BHLHE40 BIN1 BIRC5 BLVRB BRD8 BROX BTF3 BTG2 BTG3 BUB1 BUB1B BUB3 BZW2 C12orf57 C19orf53 C1GALT1C1 C1orf198 C1orf21 C1orf54 C21orf58 C8orf34 CA10 CA14 CA2 CACYBP CADM1 CADM2 CADM3 CADM4 CALCOCO2 CALD1 CALM1 CALM2 CALM3 CALR CALU CAMK2N1 CAMSAP2 CAMTA1 CANX CAP1 CAPN2 CAPZA2 CARS1 CASK CAST CAVIN1 CBX1 CBX5 CCDC14 CCDC167 CCDC18 CCDC34 CCDC47 CCDC50 CCDC80 CCDC88A CCN1 CCN2 CCNA2 CCNB1 CCNB2 CCND1 CCND2 CCNL1 CCSER2 CCT3 CCT5 CCT8 CCZ1 CD164 CD24 CD47 CD59 CD63 CD9 CD99 CDC20 CDC27 CDC42BPA CDC42EP3 CDC42SE1 CDC73 CDCA2 CDCA3 CDCA5 CDCA7L CDCA8 CDH11 CDH2 CDK1 CDK18 CDK5RAP2 CDKN1B CDKN2C CDKN3 CDO1 CELF2 CENPC CENPE CENPF CENPH CENPK CENPL CENPM CENPN CENPU CENPV CENPW CENPX CEP126 CEP135 CEP152 CEP170 CEP70 CEP78 CEP97 CERS2 CFAP20 CFAP36 CFC1 CFDP1 CFL1 CHAF1A CHCHD2 CHD7 CHEK1 CHID1 CHL1 CHML CHMP2A CHN2 CHTOP CHURC1 CIAO2B CIB1 CILK1 CIP2A CISD1 CKAP2 CKAP2L CKAP4 CKAP5 CKB CKLF CKS1B CKS2 CLASP2 CLDN11 CLDND1 CLIC1 CLK2 CLNS1A CLSPN CLSTN2 CLU CMBL CMC2 CNBP CNDP2 CNIH4 CNN3 CNP CNPY2 CNTN1 CNTRL COA1 COA3 COA6 COL11A1 COL18A1 COL1A1 COL1A2 COL21A1 COL3A1 COL4A1 COL5A2 COL6A1 COL8A1 COLEC12 COMMD4 COMMD6 COPS6 CORO1C COTL1 COX14 COX17 COX20 COX4I1 COX5A COX5B COX7A2 COX7C COX8A COXFA4 CPAP CPE CPM CRABP1 CRB1 CREG1 CRIP2 CRIPT CRMP1 CRYAB CRYL1 CSE1L CSRP2 CST3 CSTB CTBP2 CTDSPL2 CTNNA1 CTNNB1 CTNND2 CTSA CTSB CTSD CTSH CTSL CTTN CUEDC2 CUTA CXADR CXXC5 CYB5R1 CYB5R3 CYCS CYP51A1 CYRIB CYSTM1 DAAM1 DARS1 DBF4 DBI DCAF7 DCLK1 DCLK2 DCN DCTN3 DCX DCXR DDAH2 DDOST DDR1 DDX24 DDX39A DDX5 DDX6 DEK DEPDC1 DEPDC1B DESI2 DGUOK DHCR7 DHFR DHRS3 DHX9 DIPK2A DIXDC1 DKC1 DKK3 DLG1 DLGAP5 DLL3 DMD DNAJB1 DNAJC10 DNAJC2 DNAJC3 DNAJC9 DNER DNM3 DNMT1 DPP7 DPYSL2 DPYSL3 DSN1 DST DSTN DSTYK DTD1 DTL DTNA DTWD1 DTYMK DUSP1 DUT DYNC1H1 DYNC1I2 DYNC1LI2 DYNLL1 DYNLRB1 DYNLT1 DZIP3 E2F3 EBP ECI2 ECT2 EDIL3 EDNRB EEA1 EEF1A1 EEF1B2 EEF1D EFEMP2 EFNB3 EGR1 EIF1 EIF2AK2 EIF3A EIF3D EIF3E EIF3H EIF4A2 EIF4A3 EIF4B EIF4G3 EIF5A ELAVL1 ELAVL4 ELN EMC4 EMC6 EMC7 EMC9 ENAH ENC1 ENO1 ENOPH1 ENPP6 EPB41L2 EPN2 EPS8 ERBB3 ERLEC1 ERP29 ESCO2 ESD ETV1 EXOSC8 EXOSC9 EZH2 EZR F3 FAABTP FABP5 FABP7 FADS1 FAM110B FAM114A1 FAM131C FAM13C FAM171B FAM177A1 FAM229B FANCI FAU FBLN1 FBLN5 FBXL5 FBXO32 FBXO5 FBXO7 FCGRT FDFT1 FDPS FEN1 FERMT1 FERMT2 FEZ1 FEZ2 FGF12 FGFBP3 FGFR1OP2 FHL1 FILIP1L FIS1 FJX1 FKBP1A FKBP2 FMNL2 FN1 FNBP1L FNDC3B FNTA FOS FOXP1 FRMD4A FRMD4B FSCN1 FSTL1 FTH1 FTL FUBP1 FUS FXR1 FXYD6 FYN G2E3 G3BP1 GABARAPL2 GADD45B GALNT13 GALNT2 GAP43 GAPDH GAS2L3 GCC2 GFAP GGCT GGH GINS2 GLG1 GLO1 GLRX5 GLTP GLUD1 GLUL GMNN GNAI1 GNAS GNB1 GNB2 GNB4 GNG12 GNG2 GNG4 GNG5 GNPDA1 GNPTAB GNPTG GOLGA2 GOLGA4 GOLGA8A GOLGB1 GOLIM4 GOLM1 GOLM2 GOSR1 GPAA1 GPC3 GPM6A GPM6B GPR155 GPR17 GPR37L1 GPSM2 GPX8 GRIA2 GRIA3 GRN GSN GSPT1 GSTM3 GSTP1 GTF2A2 GTF2H5 GTSE1 GUK1 H1-0 H1-2 H1-3 H1-4 H2AC25 H2AJ H2AX H2AZ1 H2AZ2 H3-3A H3-3B H4C3 HACD3 HADHA HADHB HAS2 HAT1 HDAC2 HDGF HDLBP HELLS HES1 HES5 HES6 HEXA HEXB HEY1 HIGD1A HINT1 HIP1 HIPK2 HIRIP3 HJURP HLA-A HLA-B HLA-C HLA-E HMGA1 HMGB1 HMGB2 HMGB3 HMGCR HMGCS1 HMGN1 HMGN2 HMGN3 HMGN5 HMGXB4 HMMR HNRNPA0 HNRNPA1 HNRNPA2B1 HNRNPA3 HNRNPC HNRNPD HNRNPDL HNRNPF HNRNPH1 HNRNPH3 HNRNPL HNRNPM HNRNPR HNRNPU HNRNPUL1 HOOK3 HOPX HOXA5 HP HP1BP3 HPF1 HS3ST1 HSBP1 HSD17B12 HSD17B7 HSDL2 HSP90AA1 HSP90AB1 HSP90B1 HSPA5 HSPA8 HSPB1 HSPB8 HSPD1 HSPE1 HSPH1 HTATSF1 HTRA1 ID1 ID2 ID3 ID4 IDH1 IDH2 IDI1 IDS IER2 IER3 IFI16 IFI27L2 IFI6 IFITM2 IFITM3 IFT22 IFT25 IFT57 IGFBP5 IGFBP7 IL6ST ILF2 IMMP1L INSIG1 INTS13 IP6K2 IQGAP1 ISG15 ITFG1 ITGAE ITGAV ITGB1 ITM2B ITM2C ITPR2 ITSN1 JAK1 JKAMP JMJD1C JPT1 JTB JUN JUNB KANK1 KCND2 KCTD12 KDELR2 KDM1A KDM5B KHDRBS1 KHDRBS3 KIAA0232 KIAA0586 KIDINS220 KIF11 KIF14 KIF15 KIF18A KIF1B KIF20B KIF21A KIF22 KIF23 KIF2C KIF3A KIF4A KIF5B KIFAP3 KIFC1 KLF10 KLF6 KNL1 KNSTRN KPNA2 KPNB1 KRAS KTN1 LAGE3 LAMP1 LAMP2 LAMTOR2 LAMTOR5 LAPTM4A LBH LBR LCORL LDHB LEPROT LGALS1 LGALS3BP LGMN LIG1 LIMA1 LIMCH1 LITAF LMAN1 LMAN2 LMNA LMNB1 LMO4 LRP10 LRPAP1 LRRCC1 LRRN3 LRRTM2 LSAMP LSM1 LSM3 LSM4 LSM5 LSM7 LSM8 LSS LTBP1 LUC7L3 MACROH2A1 MACROH2A2 MAD2L1 MAD2L2 MAF MAG MAGED1 MAGED2 MALSU1 MAP1A MAP1B MAP1LC3B MAP2 MAP2K4 MAP3K20 MAP4 MAP4K4 MAP4K5 MAP7D1 MAP9 MAPRE1 MAPRE2 MAPT MARCKS MARCKSL1 MAT2A MATR3 MBP MCL1 MCM10 MCM3 MCM4 MCM6 MCM7 MDH1 MDH2 MEA1 MED19 MEIS2 MEST MFAP4 MFF MFSD2A MGLL MGP MGST1 MIDN MIEN1 MIF MIS18BP1 MKI67 MLEC MLLT11 MMAB MMP16 MOB1A MOB3B MOG MORF4L2 MORN2 MPC1 MPHOSPH8 MPZL1 MRC2 MRPL20 MRPL24 MRPL40 MRPL51 MRPL55 MRPS21 MRPS6 MSH2 MSMO1 MT-ATP6 MT-ATP8 MT-CO1 MT-CO2 MT-CO3 MT-CYB MT-ND1 MT-ND2 MT-ND3 MT-ND4 MT-ND4L MT-ND5 MT-ND6 MTCH1 MTCH2 MTRES1 MTSS1 MVD MXD3 MYDGF MYEF2 MYH10 MYL12A MYL12B MYL6 MYLK MYO10 MYO5A MYO6 MYRF MZT1 MZT2A MZT2B NACA NAE1 NAP1L1 NAP1L3 NAP1L4 NASP NAV1 NAXE NBDY NCALD NCAM1 NCAM2 NCAPG NCAPH NCOR2 NDC80 NDFIP1 NDNF NDUFA2 NDUFA5 NDUFA6 NDUFB2 NDUFB4 NDUFB5 NDUFB8 NDUFS2 NDUFV1 NEK2 NENF NES NETO2 NEU4 NEXN NFASC NFE2L1 NFE2L2 NFIA NFIB NFIC NHERF1 NIPBL NIPSNAP1 NKAIN4 NKAP NKX2-2 NLRP1 NMB NME1 NME3 NMU NNAT NNMT NONO NOP53 NOP56 NOVA1 NPAS3 NPC2 NPM1 NR2F1 NR2F2 NRDC NREP NRXN1 NSD2 NSG2 NSL1 NTM NTPCR NTRK2 NUCB1 NUCB2 NUCKS1 NUCLEOLIN NUDCD2 NUDT1 NUDT21 NUDT5 NUF2 NUP107 NUP42 NUPR1 NUSAP1 OAZ1 ODC1 ODF2L OGFRL1 OIP5 OLIG1 OLIG2 OPTN ORC6 OS9 OSBPL1A OSBPL8 OSTC P2RX7 P3H4 P4HA1 P4HB PA2G4 PABPC1 PACC1 PADI2 PAFAH1B3 PAICS PALLD PAM PAPSS1 PARK7 PARP1 PARP14 PARP2 PBDC1 PBK PBRM1 PBX1 PBXIP1 PCDH11X PCDH17 PCDH7 PCDH9 PCLAF PCM1 PCMT1 PCNA PCSK1N PCYOX1 PDE4B PDE4DIP PDE5A PDE6D PDHB PDIA3 PDIA4 PDLIM1 PDLIM3 PDLIM5 PDLIM7 PEA15 PEBP1 PEG10 PFDN2 PFDN5 PFN2 PGP PGRMC1 PHACTR3 PHF19 PHF20 PHF20L1 PHGDH PHIP PHLDA1 PHPT1 PHYHIPL PIF1 PIGC PIGM PIK3R1 PIMREG PIN1 PKIA PKM PKP4 PLAAT3 PLCB1 PLD3 PLEKHA1 PLEKHA5 PLEKHB2 PLK1 PLLP PLOD2 PLP1 PLPP1 PLPP3 PLPPR1 PLS3 PLTP PLXDC2 PMP2 PNISR PNPLA8 PNRC2 POLB POLD2 POLD3 POLR2B POLR2E POLR2G POLR2J POLR2L PON2 POU3F2 POU3F3 PPA1 PPCS PPFIBP1 PPIA PPIB PPIC PPM1G PPP1CB PPP1CC PPP1R12A PPP1R12B PPP2R2B PPP2R5C PPP2R5E PRC1 PRDX1 PRDX4 PRDX6 PRICKLE1 PRIM1 PRKAR2A PRNP PRPS1 PRR11 PSAP PSENEN PSIP1 PSMA3 PSMA4 PSMA7 PSMB2 PSMC3 PSMD10 PSMD7 PSME2 PSPC1 PSRC1 PTEN PTGDS PTGES3 PTMA PTMS PTN PTPMT1 PTPRO PTPRZ1 PTTG1 PTTG1IP PYCR2 QDPR QKI QPRT R3HDM1 RAB11A RAB13 RAB1A RAB29 RAB2A RAB31 RAB33A RAB7A RAB9A RABAC1 RABEP1 RAC1 RACGAP1 RACK1 RAD21 RAD23A RAD51AP1 RAI14 RAN RANBP1 RANGAP1 RANGRF RAP2A RASGEF1B RASSF4 RBBP4 RBBP7 RBBP8 RBM3 RBM8A RBMS1 RBMX RBP1 RBPJ RCN2 RDH11 RDX REC8 REEP3 REST REV3L REXO2 RFC1 RFC2 RFC3 RFC4 RFX4 RGMA RGS16 RGS9 RHEB RHOA RHOB RHOBTB3 RHOC RIMS2 RIT1 RIT2 RNASEH2A RNASEH2B RNASEH2C RND2 RND3 RNF13 RNF144A RNF181 RNF19A RNF5 RNPS1 RPA2 RPA3 RPAIN RPL10 RPL10A RPL11 RPL12 RPL13 RPL13A RPL14 RPL15 RPL18 RPL18A RPL19 RPL21 RPL22 RPL22L1 RPL23 RPL23A RPL24 RPL26 RPL27 RPL27A RPL28 RPL29 RPL3 RPL30 RPL31 RPL32 RPL34 RPL35 RPL35A RPL36 RPL36A RPL37 RPL37A RPL38 RPL39 RPL4 RPL41 RPL5 RPL6 RPL7 RPL7A RPL7L1 RPL8 RPL9 RPLP0 RPLP1 RPLP2 RPN2 RPS10 RPS11 RPS12 RPS13 RPS14 RPS15 RPS15A RPS16 RPS17 RPS18 RPS19 RPS2 RPS20 RPS21 RPS23 RPS24 RPS25 RPS27 RPS27A RPS27L RPS28 RPS29 RPS3 RPS3A RPS4X RPS5 RPS6 RPS7 RPS8 RPS9 RPSA RPSA2 RRBP1 RRM1 RRM2 RSF1 RSL1D1 RSRC1 RSRP1 RTKN2 RTL8C RTN1 RTN3 RTN4 RTRAF RUFY3 RUVBL1 RUVBL2 S100A10 S100A11 S100B SAE1 SARAF SAT1 SAT2 SBDS SC5D SCAF11 SCARB1 SCARB2 SCCPDH SCD SCD5 SCFD1 SCG3 SCLT1 SCPEP1 SCRG1 SDC2 SDCBP SDF2 SDF4 SEC11C SEC31A SECISBP2L SELENBP1 SELENOF SELENOH SELENOK SELENOM SELENOT SELENOW SEM1 SEMA4D SEMA5A SEMA6D SERF2 SERINC1 SERINC3 SERPINE2 SERPINF1 SERPINH1 SESN3 SET SFPQ SFRP1 SFRP4 SFT2D1 SGCD SGK1 SGO1 SGO2 SH3BGRL SH3BGRL3 SHCBP1 SHISA4 SHTN1 SIRAL2 SIRT2 SIVA1 SKA2 SKAP2 SKIL SKP1 SLBP SLC12A2 SLC1A1 SLC1A3 SLC22A17 SLC24A2 SLC25A1 SLC25A5 SLC25A6 SLC38A1 SLC39A6 SLC3A2 SLC40A1 SLC44A1 SLC7A14 SLIT2 SMARCA1 SMARCA4 SMC1A SMC2 SMC3 SMC4 SMC5 SMCHD1 SMIM14 SMIM30 SMOC1 SMS SNRPB SNRPB2 SNRPD1 SNRPD3 SNRPE SNRPF SNRPG SNX22 SNX3 SNX5 SOX10 SOX11 SOX2 SOX4 SOX6 SOX9 SPAG16 SPAG5 SPAG9 SPARC SPARCL1 SPART SPATS2L SPC25 SPDL1 SPECC1 SPOCK1 SPON1 SPTBN1 SQLE SQSTM1 SRGAP3 SRI SRP14 SRPRA SRPRB SRRM1 SRRT SRSF1 SRSF10 SRSF2 SRSF3 SRSF7 SRSF9 SS18L2 SSPN SSR2 SSRP1 ST3GAL5 STARD3NL STAT3 STAU1 STIP1 STK33 STMN1 STMN2 STMN4 STMP1 STRBP STRN STX12 STX4 SUGP2 SUGT1 SULF1 SULF2 SULT1C4 SUMO1 SUMO2 SUPT16H SUZ12 SVIL SYAP1 SYNCRIP SYNE2 SYPL1 SYT11 TACC1 TACC3 TAGLN TAGLN2 TAGLN3 TALDO1 TAOK1 TAOK3 TBCB TBL1XR1 TCEAL2 TCEAL3 TCEAL4 TCEAL9 TCERG1 TCF12 TCF4 TCF7L2 TCIM TCP1 TECPR2 TECR TERF2IP TEX30 TFF3 TGFB2 TGOLN2 THRAP3 TIMCC TIMELESS TIMM13 TIMP1 TIMP2 TIMP3 TIPRL TK1 TLN1 TM2D1 TM7SF2 TM7SF3 TM9SF3 TMCC3 TMED10 TMED2 TMEFF2 TMEM106C TMEM108 TMEM14A TMEM14B TMEM160 TMEM163 TMEM176B TMEM179B TMEM219 TMEM230 TMEM255A TMEM258 TMEM47 TMEM50A TMEM59 TMEM63A TMEM9 TMEM97 TMEM98 TMF1 TMOD1 TMPO TMSB10 TMSB15A TMSB4X TMX1 TMX4 TNC TNFRSF21 TNIK TNR TNS2 TNS3 TOMM20 TOP2A TOPBP1 TPI1 TPM1 TPM2 TPM3 TPM4 TPPP3 TPR TPT1 TPX2 TRA2B TRAF4 TRAM1 TRAPPC2L TRIB2 TRIM2 TRIM24 TRIM9 TRIO TRIP11 TRIP6 TRIR TRMT112 TROAP TSC22D1 TSC22D3 TSC22D4 TSN TSPAN13 TSPAN2 TSPAN3 TSPAN4 TSPAN5 TSPAN7 TSPO TSTD1 TTC3 TTK TTYH1 TUBA1A TUBA1B TUBB TUBB2A TUBB2B TUBB4B TUBB6 TUBG1 TUSC3 TXN TXNDC12 TXNDC17 TXNIP TYMS UACA UBA52 UBB UBC UBE2A UBE2B UBE2C UBE2D3 UBE2E1 UBE2E3 UBE2I UBE2T UBE2V2 UBL3 UBTF UCHL1 UGP2 UGT8 UNC50 UPF3B UQCC2 UQCR11 UQCRC1 UQCRFS1 UQCRH USP1 VAMP2 VAMP3 VBP1 VCAN VCL VDAC1 VDAC3 VIM VKORC1 VMP1 VPS28 VPS29 VRK1 WASF1 WASF2 WASL WBP11 WDR83OS WLS WSB1 WSCD1 WWTR1 XBP1 XRN2 YBX1 YEATS4 YWHAB YWHAE YWHAH YWHAZ ZBTB20 ZCCHC17 ZCRB1 ZDHHC4 ZEB1 ZEB2 ZFAND5 ZFAND6 ZFP36L1 ZFP36L2 ZFYVE16 ZHX1 ZKSCAN1 ZMYND8 ZNF106 ZNF22 ZNF24 ZNF292 ZNF488 ZNF608 ZNF706 ZNF714 ZWINT

Column: 41467_2021_20892_MOESM6_ESM.xlsx-CyP1-gene
Caption: The entire list of genes can be found in Supplementary Data **1**  Supplementary Data 1
Genes (420): ABCF1 ACTR1A ANP32E APOO ARHGAP11A ARL6IP1 ARL8A ARMC1 ARPC5 ASCL1 ASPM ATP1B1 ATP5PB AURKA AURKB AZIN1 BAZ1B BCAN BCAS1 BCHE BEX2 BIRC5 BRD8 BTG3 BUB1 BUB1B BUB3 CACYBP CADM2 CALM2 CALM3 CANX CAPZA2 CBX1 CBX5 CCDC167 CCDC18 CCDC34 CCDC88A CCNA2 CCNB1 CCNB2 CCT5 CD47 CD59 CDC20 CDC27 CDC42BPA CDCA2 CDCA3 CDCA8 CDK1 CDKN1B CDKN2C CDKN3 CENPC CENPE CENPF CENPH CENPK CENPL CENPN CENPU CENPW CEP135 CEP152 CEP70 CEP78 CEP97 CFDP1 CHTOP CIP2A CKAP2 CKAP2L CKAP5 CKB CKS1B CKS2 CLNS1A CLU CMC2 CNIH4 CNP CNTRL COX17 COX20 COX5B COX8A CTDSPL2 CUTA CYCS DBF4 DCAF7 DCTN3 DCXR DDAH2 DDX39A DDX6 DEPDC1 DEPDC1B DESI2 DKC1 DLGAP5 DST DTD1 DTYMK DZIP3 ECI2 ECT2 EIF4A2 ELAVL1 EMC9 ENAH ESCO2 ESD EXOSC8 EZH2 FAABTP FABP5 FBXL5 FBXO5 FKBP2 FTL FUBP1 FUS FXR1 G2E3 G3BP1 GABARAPL2 GAS2L3 GFAP GGH GLRX5 GMNN GNG4 GNG5 GPSM2 GRIA2 GSPT1 GTF2A2 GTSE1 H2AC25 H2AX H2AZ1 H2AZ2 H4C3 HDGF HINT1 HIRIP3 HJURP HMGB1 HMGB2 HMGB3 HMGN1 HMGN2 HMGN3 HMGN5 HMMR HNRNPA0 HNRNPA1 HNRNPA2B1 HNRNPD HNRNPH1 HNRNPH3 HNRNPM HNRNPR HNRNPUL1 HP1BP3 HSP90AA1 HSP90B1 HSPA8 ID2 IFI16 ILF2 IMMP1L ITGAE JPT1 KDM1A KHDRBS1 KIAA0586 KIF11 KIF14 KIF15 KIF18A KIF20B KIF22 KIF23 KIF2C KIF4A KIF5B KIFC1 KLF6 KNL1 KNSTRN KPNA2 KRAS LAMTOR5 LBR LMNB1 LSAMP LSM3 LSM4 LSM5 LSM8 LUC7L3 MAD2L1 MAD2L2 MAP2 MAPRE1 MARCKSL1 MDH1 MDH2 MED19 MIS18BP1 MKI67 MORF4L2 MRPL51 MRPS21 MT-ATP6 MT-CO1 MT-CO2 MT-CO3 MT-CYB MT-ND1 MT-ND2 MT-ND4 MXD3 MYEF2 MYH10 MZT1 MZT2B NCAPG NCAPH NDC80 NDUFA2 NDUFB4 NEK2 NIPBL NMU NRDC NSD2 NUCKS1 NUDCD2 NUDT1 NUDT5 NUF2 NUSAP1 ODC1 OIP5 ORC6 PACC1 PBDC1 PBK PCLAF PCM1 PCNA PDE6D PEG10 PGP PHF19 PHF20 PHGDH PHIP PIF1 PIMREG PLEKHB2 PLK1 PLP1 PMP2 PNRC2 POU3F2 POU3F3 PPP2R5C PPP2R5E PRC1 PRDX1 PRKAR2A PRR11 PSIP1 PSMA4 PSMD10 PSME2 PSPC1 PSRC1 PTGES3 PTMS PTTG1 PTTG1IP R3HDM1 RACGAP1 RAD21 RAN RANBP1 RANGAP1 RANGRF RBM8A RBMX REV3L RHEB RNF13 RNF5 RPL13 RPL18 RPL23 RPL26 RPL27 RPL31 RPL32 RPL34 RPL36 RPL37 RPL37A RPL5 RPL7 RPL7L1 RPL9 RPS14 RPS17 RPS18 RPS4X RPS5 RRM1 RRM2 RSRC1 RTKN2 RUVBL1 RUVBL2 SAE1 SCD SCLT1 SCRG1 SELENOW SFPQ SGO1 SGO2 SHCBP1 SIRT2 SKA2 SLC25A5 SLC39A6 SLC44A1 SMARCA1 SMC1A SMC2 SMC3 SMC4 SMOC1 SMS SNRPD1 SNRPF SOX4 SPAG5 SPC25 SPDL1 SRP14 SRSF1 SRSF3 SRSF7 SSR2 STARD3NL STIP1 STMN1 STMN2 STRBP SUGP2 SUGT1 SUMO2 SUZ12 SYNCRIP SYNE2 TACC3 TCP1 TERF2IP TIMCC TIMELESS TIPRL TMEM160 TMEM97 TMPO TMSB10 TMSB15A TNR TOP2A TPM4 TPX2 TRA2B TRIR TROAP TSN TSPAN13 TSPAN3 TTK TUBA1B TUBB TUBB2A TUBB4B TUBB6 TYMS UBB UBE2A UBE2C UBE2D3 UBE2E3 UBE2T UGP2 UPF3B UQCR11 USP1 VBP1 VDAC3 VRK1 WASF1 WBP11 YEATS4 YWHAH YWHAZ ZCRB1 ZKSCAN1 ZNF714 ZWINT

Column: 41467_2021_20892_MOESM6_ESM.xlsx-CyP2-gene
Caption: The entire list of genes can be found in Supplementary Data **1**  Supplementary Data 1
Genes (127): ANAPC11 AP2S1 ARHGAP5 ARL6IP1 ASAH1 ATCAY ATP1B1 B2M BAZ1B BCAS1 BZW2 CACYBP CADM2 CENPF CHMP2A CKB CKS1B CLSPN CLU CNP DST DUT DYNC1LI2 DYNLL1 EDNRB ETV1 EXOSC8 FABP7 FOS FTL FUBP1 FUS FYN GFAP GINS2 GNG4 GOLGA4 GOLIM4 GRIA2 H2AC25 H2AZ1 H2AZ2 H4C3 HINT1 HIPK2 HLA-B HLA-C HMGB1 HMGB2 HMGB3 HMGCS1 HMGN2 HNRNPA2B1 HNRNPA3 HNRNPD HNRNPF HSP90AB1 HSPD1 HTATSF1 IFI6 KDM5B KIDINS220 KIF21A LSM4 MAD2L1 MCM4 MCM7 MPZL1 NASP NAV1 NME1 NOP56 NREP NUCKS1 ORC6 PA2G4 PACC1 PARP1 PCLAF PCNA PLP1 PPIA PPP2R2B PRDX1 PSAP PTTG1IP RAB33A RAN RANBP1 RNPS1 RPA2 RPS27L RRM1 RTN4 RUFY3 SCD SERINC1 SH3BGRL SIRT2 SLC44A1 SMC2 SMC3 SMC4 SMOC1 SNRPB SNRPE SPAG9 SRSF2 ST3GAL5 STMN1 SUPT16H SYT11 TERF2IP TMED10 TMEM59 TMSB15A TNR TOP2A TSC22D4 TUBA1B TUBB TXNIP TYMS UGT8 WASF1 WSB1 ZKSCAN1

Column: 41467_2021_20892_MOESM6_ESM.xlsx-CyP3-gene
Caption: The entire list of genes can be found in Supplementary Data **1**  Supplementary Data 1
Genes (301): ANAPC11 ANP32B ANP32E APOO ARHGAP5 ARL3 ARL6IP1 ASPM ASRGL1 ATAD2 ATAD5 AURKB BAZ1B BCAN BCAS1 BIRC5 BUB1B BUB3 C21orf58 CACYBP CALM2 CBX1 CBX5 CCDC14 CCDC167 CCDC34 CCT5 CDCA5 CDCA7L CDK1 CDK5RAP2 CDKN3 CENPE CENPF CENPH CENPK CENPM CENPN CENPU CENPV CENPW CENPX CEP152 CEP78 CHAF1A CHEK1 CHML CIP2A CKAP2 CKAP2L CKAP5 CKLF CKS1B CKS2 CLSPN CLU CMC2 CNP COA1 COMMD4 COX8A CSE1L CTDSPL2 DCXR DDX39A DEK DHFR DLGAP5 DNAJC9 DNMT1 DSN1 DTL DTYMK DUT EEF1A1 EGR1 EIF4A3 ESCO2 EXOSC8 EXOSC9 EZH2 FANCI FBXO5 FEN1 FTL FUS FYN GGCT GGH GINS2 GMNN GNG4 GOLGB1 GOLIM4 GTSE1 H1-0 H1-2 H1-3 H1-4 H2AC25 H2AX H2AZ1 H2AZ2 H4C3 HAT1 HELLS HIRIP3 HMGA1 HMGB1 HMGB2 HMGB3 HMGCS1 HMGN1 HMGN2 HMGN5 HMGXB4 HNRNPA0 HNRNPA2B1 HNRNPA3 HNRNPD HNRNPF HNRNPL HNRNPR HP1BP3 HPF1 HSDL2 HSP90AA1 IDH2 IER2 IFT25 JPT1 KDM5B KIF11 KIF14 KIF15 KIF20B KIF21A KIF22 KIF2C KIF4A KNL1 KPNA2 KPNB1 LAGE3 LIG1 LRRCC1 LSM3 LSM4 LSM5 LUC7L3 MACROH2A1 MACROH2A2 MAD2L1 MAPRE1 MARCKSL1 MCM10 MCM3 MCM4 MCM6 MCM7 MEA1 MIS18BP1 MKI67 MSH2 MXD3 MYH10 MZT2A NAP1L4 NASP NCAPG NCAPH NDC80 NSD2 NUCKS1 NUCLEOLIN NUDT1 NUDT21 NUF2 NUP107 NUSAP1 ODC1 ORC6 PA2G4 PACC1 PAFAH1B3 PAICS PARP1 PARP2 PBK PBRM1 PCLAF PCM1 PCNA PEG10 PHGDH PIMREG PIN1 PLP1 PNRC2 POLD2 POLD3 POLR2E PPIA PPP1CC PRC1 PRDX1 PRIM1 PRR11 PSAP PSIP1 PSMC3 PTGES3 PTTG1 RACGAP1 RAD21 RAD51AP1 RAN RANBP1 RBBP4 RBBP7 RBBP8 RFC1 RFC2 RFC3 RFC4 RHEB RNASEH2A RNASEH2B RPA2 RPA3 RPL22L1 RPL34 RPL5 RRM1 RRM2 RTKN2 RTN4 SAE1 SCRG1 SET SGO2 SIRT2 SIVA1 SKA2 SLBP SLC25A1 SLC44A1 SMC1A SMC2 SMC3 SMC4 SMCHD1 SNRPB SNRPD3 SNRPE SNRPG SOX4 SPC25 SPDL1 SRP14 SRRT SRSF10 SRSF2 SRSF3 SSRP1 STMN1 SUPT16H SUZ12 SYNE2 TEX30 TK1 TMEM106C TMPO TMSB10 TMSB15A TMX1 TNR TOP2A TOPBP1 TPM4 TPX2 TRA2B TUBA1B TUBB TUBB2A TUBB4B TUBG1 TYMS UBE2C UBE2T UQCRC1 USP1 VDAC3 VPS29 VRK1 WSB1 YBX1 YEATS4 YWHAH ZKSCAN1 ZWINT

Column: 41467_2021_20892_MOESM6_ESM.xlsx-OPC1-gene
Caption: The entire list of genes can be found in Supplementary Data **1**  Supplementary Data 1
Genes (199): ACAT2 ADD3 ALDOA ANAPC11 ANP32B ANP32E ANXA5 ARPC5 ATP5IF1 ATP5MC3 ATP5MJ ATP6V0E1 ATP6V0E2 ATRAID B2M BAALC BCAS1 CADM2 CADM4 CALM1 CALR CAP1 CCDC47 CD24 CD63 CD9 CENPF CEP170 CHCHD2 CIAO2B CKB CLU CNN3 CNP CNPY2 COA3 COL11A1 COPS6 COX4I1 CRABP1 CRMP1 CST3 DBI DCX DEK DLL3 DNM3 DSTN DUT DYNLL1 ELAVL4 ENOPH1 EPB41L2 EPN2 ETV1 FABP5 FAM110B FDFT1 FDPS FGFBP3 FNBP1L FOS FTH1 FYN GFAP GLO1 GLUL GNAS GNG5 GOLIM4 GPM6A GSTP1 H3-3B HADHA HDAC2 HES1 HES6 HIPK2 HLA-A HLA-B HLA-C HMGB2 HMGB3 HMGCS1 HMGN2 HSP90AA1 HSPA5 ID2 IDI1 IFI6 KDM5B KIF21A KIFAP3 KTN1 LSM4 MAP1B MAP2 MAPRE1 MATR3 MDH2 MLLT11 MPZL1 MRPL24 MRPL55 MSMO1 MT-CO2 NAV1 NAXE NDUFA5 NDUFA6 NDUFB5 NDUFB8 NDUFV1 NENF NFIB NNAT NREP NRXN1 NSG2 NSL1 NTM PACC1 PAPSS1 PDHB PEG10 PIK3R1 PKIA PLP1 PMP2 POLR2B POLR2G PPIB PPP2R2B PRDX1 PRDX4 PRDX6 PSMB2 PSMD10 PSMD7 QDPR QKI RAB33A RBP1 RDH11 RDX RHOA RNF13 RPL22L1 RPL28 RPL8 RSF1 RTN1 RTN4 RTRAF S100B SAT1 SBDS SCAF11 SCCPDH SCD SCRG1 SDCBP SEC11C SELENOF SIRT2 SLC25A5 SLC38A1 SLC44A1 SMC4 SMOC1 SNX3 SOX11 SOX4 SOX6 SRSF9 STMN1 STMN2 STMN4 TAGLN3 TALDO1 TCEAL9 TCF12 TCF4 TERF2IP TIMM13 TMED10 TMEM14B TMEM258 TMSB4X TNR TPI1 TSC22D4 TTC3 TUBA1A TUBA1B UCHL1 UQCRFS1 VDAC1 ZNF292

Column: 41467_2021_20892_MOESM6_ESM.xlsx-OPC2-gene
Caption: The entire list of genes can be found in Supplementary Data **1**  Supplementary Data 1
Genes (85): ANP32B ANP32E AP1S2 ARHGAP5 ARL6IP1 ARPC5 ATP6V0E2 B2M BCAS1 CADM2 CALM1 CALM2 CCND2 CENPF CLU CNP DBI DST DSTN DUT DYNLL1 EPB41L2 FABP5 FABP7 FGF12 FYN GFAP GOLIM4 H4C3 HES1 HIP1 HIPK2 HLA-B HLA-C HMGB1 HMGB2 HMGCS1 HMGN2 ID2 IFI6 IGFBP5 KCND2 KIF21A MBP MPZL1 NFIA NKAIN4 NRXN1 NSG2 OLIG1 PFN2 PGRMC1 PLP1 PLPPR1 PPP2R2B PRDX1 PTPRZ1 QKI RAB31 RAB33A RACK1 RDX REV3L RTN4 SAT1 SCD SCG3 SH3BGRL SIRT2 SLC25A5 SLC44A1 SMC4 SMOC1 SOX10 SPARC STMN4 TCF7L2 TMEM59 TNR TSC22D4 TUBA1A TUBA1B TUBB UGT8 WASF1
